Paper: PMC10584034
Source: Rummagene, which extracts columns of genes from supplementary tables. Genes are given as human symbols even where the study used another organism, and not in the table's order.

Column: v1.xml-Table_1-Gene
Genes (14): ANKRD11, DDX3X, FOXP1, HCN1, KCNQ2, NALCN, NF1, NPC1, PDE2A, SCN4A, SLC12A3, TRPV4, TSC2, TUBGCP4
